Paper: PMC11604054
Gene lists read by software from the paper's tables and supplementary files (Rummagene). Names were converted to human gene symbols, whatever the organism studied; row order is not kept.

Column: zcae044.nxml-Table_2-Gene
Genes (15): CDKN1C, DMBT1, TERT, PREX2, CWF19L2, AXIN1, ABRAXAS2, BRCA2, MUS81, TP53, BRCA1, ZNF365, EGFR, TLR4, ERCC5
